Paper: PMC4062067
Gene lists read by software from the paper's tables and supplementary files (Rummagene). Names were converted to human gene symbols, whatever the organism studied; row order is not kept.

Column: gm549.nxml--Drug
Caption: enriched in the final sample of cells; see Methods were selected for validation. Of 1**2**  Validated hitsMethotrexateAminopterinBleomycinSTX3CisplatinMMDPTPN2RHOXF2Mitomycin CCCDC45ELF5TMEM150USPL1ZFP6417-DMAGOrlistatPON3
Genes (10): CEP95 ELF5 MMD PON3 PTPN2 RHOXF2 STX3 TMEM150A USPL1 ZFP64
